Paper: PMC13562778
Source: Rummagene, which extracts columns of genes from supplementary tables. Genes are given as human symbols even where the study used another organism, and not in the table's order.

Column: ADVS-9999-e77657-s001.pdf-62-Unnamed_1; ADVS-13-e77657-s004.pdf-62-Unnamed_1
Genes (5): C2, C3, DNMT1, RUNX1, VEGFA
